Source: Rummagene, which extracts columns of genes from supplementary tables. Genes are given as human symbols even where the study used another organism, and not in the table's order.

Genes (7): ACTL6A, ARID1A, ARID1B, SMARCB1, SMARCC1, SMARCC2, SMARCE1
Column: joces-137-261744-s1.pdf-9-Unnamed_0

Paper: PMC11166463
